Gene lists read by software from the paper's tables and supplementary files (Rummagene). Names were converted to human gene symbols, whatever the organism studied; row order is not kept.

Genes (5): CCND1 SLC2A1 VEGFA IGFBP3 SLC7A5
Column: v1.xml-Table_3-HIF2α_target_genes

Paper: PMC11315268
